Gene lists read by software from the paper's tables and supplementary files (Rummagene). Names were converted to human gene symbols, whatever the organism studied; row order is not kept.

Genes (7): FAS, IL10, IL10RB, IL1A, IL1B, IL23R, TLR9
Column: 41598_2017_Article_15915.nxml--Gene
Caption: published by Li Y et al.17. The results are presented in Tables 5 and **6**  Cytokine QTL associations of candidate SNPs in the Spanish cohortNot in geneIL1AIL1BFASIL10IL10RBLOC105373109IL23RTLR9

Genes (8): CHCHD5, DNAH1, FAS, IFNAR1, IL10RB, PPM1M, RASSF5, SLC20A1
Column: 41598_2017_Article_15915.nxml--Unnamed_7
Caption: published by Li Y et al.17. The results are presented in Tables 5 and **6**  Cytokine QTL associations of candidate SNPs in the Spanish cohortNot in geneIL1AIL1BFASIL10IL10RBLOC105373109IL23RTLR9

Paper: PMC5688060
